Source: Rummagene, which extracts columns of genes from supplementary tables. Genes are given as human symbols even where the study used another organism, and not in the table's order.

Genes (144): PKN1 SGK3 CDK16 CHEK2 CDK6 AKT3 SMG1 CSNK1G2 MET STK3 ACVR1C MAP2K2 RPS6KA6 CHEK1 RPS6KA1 IRAK4 AKT2 MAST3 ILK MARK4 STK38L MYLK MARK1 BMP2K MAP2K6 MAP3K6 MAP3K5 MAPK9 NEK9 NPR2 MAP3K20 FYN STK35 CDK5 BRAF MAP2K1 PRKAA2 PAK2 STK24 CDK8 MAP3K2 EIF2AK4 PKD1 ACVR1B MAP3K11 RPS6KB2 ATM NIM1K MELK OSR1 LATS1 STK25 TTN MAP2K5 LCK ACVR1 MASTL AKT1 RIPK1 SGK1 ITK NLK MAPK10 GSK3A BMPR1B STK26 SRC MARK2 LIMK2 PRKDC TAOK2 PKN2 RPS6KA5 CDK4 GCK RPS6KA3 CDK11A ROCK1 RPS6KA2 NEK5 IGF1R PAK3 CDK9 MAPKAPK3 TBK1 BMPR1A NPR1 FER MAP2K4 STK10 EIF2AK2 SLK NEK6 EGFR ROCK2 CDK12 MINK1 HCK AURKB FGFR1 CDK2 NEK7 INSR MAP3K7 RIOK1 NEK1 MST1 STK11 GRK5 GSK3B PKD2 MAPK8 CSNK1A1 INSRR TP53RK MARK3 MLKL NEK2 GRK6 CDK7 LYN MAP3K3 MAPKAPK2 SNRK MAP2K3 NEK4 JAK1 CSK ULK3 MAP4K5 CASK CDK17 PRKX AAK1 MTOR SRPK1 CDK18 PASK CDK14 PDK1 CLK2 AURKC SCYL1 PRKAA1
Column: ac502592d_si_002.xls-Peptide-Kinome_Name; ac502592d_si_002.xls-Protein-Kinome_Name
Caption: ac502592d_si_002.xls

Genes (31): CDK16 ACVR1 MAP3K2 MAP2K1 FKBP1A ROCK1 NEK6 MAPKAPK2 STK3 PIP5K1A PRKAA1 RPS6KA2 AKT2 OSR1 HCK MARK2 PAK2 SRC IGF1R CDK9 NPR1 PRKAG1 STK26 MAP3K7 FYN MARK1 SGK1 AKT1 MARK3 MAPK10 PRKX
Column: ac502592d_si_002.xls-Peptide-All_Match_Proteins
Caption: ac502592d_si_002.xls

Genes (38): MST1 MINK1 AURKB STK25 STK24 NEK7 RPS6KA1 AKT2 MAP3K5 MARK2 PRKAA2 CDK18 MAP3K3 PRKAG2 RPS6KA3 TBK1 LCK MAPK8 CDK8 PAK3 MARK3 MARK4 CSNK1G2 INSR NPR2 NLK RPS6KB2 MAPKAPK3 STK38L ROCK2 FKBP1B ACVR1B CSK SRC PIP5K1C SGK3 AKT3 MAP2K2
Column: ac502592d_si_002.xls-Peptide-Unnamed_18
Caption: ac502592d_si_002.xls

Genes (11): MAP3K6 MARK4 MAPK9 ACVR1C INSRR RPS6KA3 LYN RPS6KA6 AURKC CDK11A AKT3
Column: ac502592d_si_002.xls-Peptide-Unnamed_19
Caption: ac502592d_si_002.xls

Paper: PMC4222629
